Gene lists read by software from the paper's tables and supplementary files (Rummagene). Names were converted to human gene symbols, whatever the organism studied; row order is not kept.

Genes (6): ANKRD11, BBS10, CEP19, DYNC2LI1, FGFR1, GLI3
Column: v1.xml-Table_3-Affected_Gene

Paper: PMC13756241
